Paper: PMC5321216
Source: Rummagene, which extracts columns of genes from supplementary tables. Genes are given as human symbols even where the study used another organism, and not in the table's order.

Column: jlrM069948.nxml--Gene
Caption: association analysis by combining the discovery and replication samples and using the same models (**Table 3**)  CpG sites associated with AUC in response to a high-fat meal in the full samples (n = 979)LPPCPT1AAPOA5SREBF1ABCG1
Genes (5): ABCG1, APOA5, CPT1A, LPP, SREBF1
